Paper: PMC5395872
Gene lists read by software from the paper's tables and supplementary files (Rummagene). Names were converted to human gene symbols, whatever the organism studied; row order is not kept.

Column: 12977_2017_350_MOESM3_ESM.docx-0-Unnamed_0
Caption: examined the host restriction factors in HAM/TSP patients and HTLV-1 carriers. In HIV infection, APOBEC**3**  Additional file 3. Rare variants and polymorphisms detected in HAM/TSP and ACs. Data are mean ± SD
Genes (6): APOBEC3D APOBEC3F APOBEC3G APOBEC3H SAMHD1 TRIM5
